Gene lists read by software from the paper's tables and supplementary files (Rummagene). Names were converted to human gene symbols, whatever the organism studied; row order is not kept.

Genes (7): SEC22C STX11 STX1A STX1B VAMP4 VAMP5 YKT6
Column: csf_48_23067_1.pdf-0-SEC22B

Paper: PMC11496780
